Source: Rummagene, which extracts columns of genes from supplementary tables. Genes are given as human symbols even where the study used another organism, and not in the table's order.

Genes (43): ADCY7 ARL4C BLNK CCL4 CCL8 CD4 CD48 CD83 CSRP2 CXCR4 CYTIP DUSP6 FCGR2B FOSB GATM GPR65 HSPB2 IL10RA ITGA10 ITGA5 LARP6 LCP2 LDOC1 LMOD1 LYZ MARCKS MFGE8 MX2 NCF4 NPTX2 NTRK3 PDE8B PLEK PRUNE2 PTPRC RAMP1 RASL12 SAMSN1 SMARCD3 SMTN TMOD1 TPM2 ZBTB16
Column: v1.xml-Table_2-Unnamed_0

Paper: PMC3782105
